Source: Rummagene, which extracts columns of genes from supplementary tables. Genes are given as human symbols even where the study used another organism, and not in the table's order.

Genes (5): CDH9, COL7A1, NFE2, SSTR1, ZNF266
Column: 13229_2020_Article_345.nxml--Nearby_gene_s
Caption: did not show any significantly differentially methylated site after correction for multiple testing (Table **2**)  Differentially methylated CpG sites with a nominal p value < 1 × 10−5CDH9ZNF266SSTR1COL7A1–NFE2

Paper: PMC7310295
